Gene lists read by software from the paper's tables and supplementary files (Rummagene). Names were converted to human gene symbols, whatever the organism studied; row order is not kept.

Genes (826): ALYREF, RPL7A, DNAJA2, SERBP1, EEF1B2, HSD17B4, CSNK2A2, ATP2A2, RPL9, SF3B3, ERO1A, PRP4K, PCBP2, RPS17, PGD, NSUN2, RPS14, TOP2B, DNAJA3, H1-2, ZRSR2, STT3A, ANXA6, PPIB, PSMA1, ALDH2, TPR, RBM25, MTA2, WDHD1, SBDS, BMS1, USP39, GLO1, TXNDC5, PDS5A, TNPO1, MTHFD1L, GTPBP4, CCT8, FLNB, PC, EXOSC2, HNRNPA1, HSP90B1, HNRNPR, SMC2, ACTN4, EIF3L, ABCF1, PDCD7, HPRT1, MCM7, SNRPF, CAPZA1, SSB, DKC1, POLR2H, RPS11, USP9X, RPL5, KARS1, ACTB, C1QBP, ALDOC, DDX24, GDI2, DICER1, RACK1, SHMT2, PSPC1, PPP4R2, ELOC, PDE12, KHDRBS1, TBC1D4, YWHAZ, PRMT5, RPS18, PSMD11, RPL37A, GEMIN2, GSTM3, POLR2A, HYOU1, CPOX, RPL15, CPSF2, MCCC2, UBAP2L, MAT2A, NXF1, PPM1G, VBP1, PSMB6, ERP44, CCDC124, CSNK2B, MOV10, CPSF1, OBSL1, HNRNPH1, PRPS1, PSMC6, ARRB2, DDX17, TAF15, PDHA1, RPL35A, YWHAB, RPS27L, SNRPA, RPL24, PRKRA, POP1, CNBP, AP1B1, SRPK2, DRG1, USP10, VIM, COPB2, U2SURP, KHSRP, SRP68, PSMC4, FBL, MSH2, IDH1, ARPC2, UCHL1, PDIA6, RPS2, CFAP20, CAPRIN1, TP53, MTREX, LTA4H, ZC3H18, DDX39B, WDR77, MTHFD1, YWHAQ, TRAP1, SNRPE, NUP50, SMC3, FAM120A, APEX1, ECHS1, CKAP5, HSPA8, CCT5, CUL3, COPS4, RPSA, KPNA2, FUS, EIF4G1, RRP1B, TTLL12, STIP1, RNPC3, DHX9, BYSL, HMGB2, HNRNPD, PARK7, OGA, RCC2, DHX29, PRDX2, DCTN1, SF3B4, RADX, SF3A1, FXR1, SART1, TFG, ETFA, DDX41, SPTBN1, PHGDH, ACIN1, SNRNP25, HNRNPA2B1, PWP2, RPS25, DDX27, EEF2, PSMC2, DHX40, POLRMT, MIF, CLTC, ARCN1, UPF1, RPL8, TPM3, RPS28, EIF3H, LRPPRC, MARCKS, CSRP2, CS, PGRMC1, RSL1D1, GAPVD1, NUDT5, UBA1, DIMT1, DSTN, PTBP1, RPL35, RPL7, PRDX1, SPTAN1, RPL10A, NVL, G3BP1, SF3B5, COPG1, STAU1, TRIM28, TBL3, UBTF, PPP6R3, RPL27A, RPL14, TRAF3IP2, DDB1, RBBP7, RPN1, PYCR3, NAT10, RPL38, PGAM1, PSMD1, AHSA1, ATP1A1, ILF3, ELAVL1, TALDO1, LSM8, ACTG1, RPL23A, ETFB, STK3, LSM3, LAP3, CLUH, PPP1CA, IARS2, PFDN1, FAHD1, GFPT1, ZMAT5, MYH9, SF3B2, NOP16, DHX30, CBR1, ATP5F1A, P4HB, POLR2B, ELP1, NOL6, SRP72, GIGYF2, COPS3, OTUB1, IARS1, LARP7, XRN2, PARP1, KPNA3, HARS1, TUBB4B, PRKAR2A, GDI1, NKRF, CLINT1, RARS1, PCNA, SNRNP200, POLR3D, SNRNP40, PPP2R1A, EIF3E, YWHAG, RRBP1, NACA, SFXN1, ABCE1, COIL, FUBP1, ACTN1, PSME3, PPA1, NME4, BCAS2, ERLIN2, CAPN1, TRMT112, FTSJ3, PDCD5, ZC3H4, COLGALT1, GLRX3, ETF1, RAD23B, RANBP1, VPS26A, NPM1, PSMD2, LRRFIP1, HADHA, CRKL, ZC3HAV1, CYFIP1, HNRNPA3, PSMD6, CTCF, RPS19, PAWR, AIFM1, PRPF8, HNRNPU, SNU13, EZR, FKBP4, HDHD5, PMPCB, CPSF7, TARS1, PCMT1, FKBP5, SNRPD2, CSDE1, IDH3A, EDC4, NUP93, DDOST, LARP4, RCC1, MCM6, RNF40, ATXN2L, PSMA3, ENAH, POLR1C, DARS1, EIF3D, VARS1, RRS1, SNRNP70, ADAR, ASNS, KPNA1, ANKRD17, STRAP, DHX57, SNX2, PRDX3, NUDC, STK26, YBX3, HSPA4, SH3GL1, TAGLN2, SF3A3, PRDX6, MDH1, TCOF1, SRRM1, HSPH1, IPO5, AMOT, LSM4, PABPC4, FUBP3, RPL31, YWHAE, HSPA4L, CDC5L, WDR33, RPS8, PSMB2, EPRS1, IGF2BP2, SRRT, MCM2, KPNB1, RBM26, IGF2BP3, TIMM50, RPL28, CHLSN, ATIC, EEF1G, AKAP12, NCBP1, GAPDH, ATXN2, CDC37, SARNP, DENR, PDCD6IP, KRI1, UBAP2, SNRPC, EIF2S2, NAA15, PSMB1, SRSF7, SUPT16H, PELP1, CARM1, FASN, ILF2, FXR2, RAN, FABP5, RPL19, SMN1, TMPO, EIF3A, NOLC1, PSMA5, DHX15, AGO2, PFDN6, CLTA, HSP90AB1, GNL3, PYCR1, HTATSF1, HNRNPL, XRCC5, PDIA4, RBBP6, PSMC1, CLNS1A, VCP, SRM, PIH1D1, FARSB, PPIH, TOP2A, PSMD4, HNRNPH3, PRPF3, MRPS22, TUFM, EIF3K, AK1, HMGB1, RFC1, CKB, SFPQ, SNRPA1, IMPDH2, TFRC, MCM3, CHORDC1, EFTUD2, GANAB, EIF3I, CCT4, PSMA6, PRKDC, HNRNPC, SNRPD3, G3BP2, GINS1, GPS1, APEH, DDX6, ACLY, CAP1, NASP, CCT6A, GOT2, FIP1L1, DNAJA1, HNRNPM, EIF3G, MYCBP2, YBX1, EXOSC9, MDH2, LDHB, PLOD2, ANXA5, PGK1, PPIA, PSMB5, TOP1, MYL6, ALDOA, HSPE1, ZCCHC3, IPO7, ANKFY1, RNF220, LDHA, DDX18, DPYSL3, SMC4, RBM34, RPS24, EXOSC1, PSAT1, CAND1, NCAPD2, YWHAH, CSE1L, EDF1, SNRPD1, RPL32, RPL18, H4C1, SNRNP35, MRTO4, HMGCS1, DNM2, DNAJC8, GTF3C2, EIF4H, EXOSC7, CTPS1, EBNA1BP2, PRRC2C, RPL22, SRSF2, GOT1, EPB41L2, COPS5, EIF4A3, CDV3, PRKCSH, RAD50, GEMIN5, EIF5, HNRNPF, RPS16, CPSF3, AGL, AK2, RANGAP1, LRRC47, YTHDC1, HUWE1, RBM15, RUVBL1, GAR1, DPYSL2, EIF3F, HSD17B10, PPID, PABPC1, TNRC6A, PUSL1, EEA1, DNAJB1, PNP, DNAJB11, DFFA, AHCY, POLDIP2, BUB3, HNRNPK, GRWD1, EIF4B, RPS6, YARS1, RPLP2, TSN, RPL27, SSBP1, RPS3A, NOP56, PSMB4, DYNC1H1, EIF3J, PHF6, MRPL12, SF1, STMN1, RPS9, GART, DIS3, PRPF31, EIF2S1, SLC25A5, HNRNPDL, DNMT1, NPEPPS, SRSF3, SYNCRIP, CNDP2, PRPF4, OAT, ADSL, ERH, PSMD13, EEF1D, HSPA5, PAICS, LARP1, TOE1, RPL21, FLNA, SEC31A, RPL18A, ACO2, TPM4, RBM14, EML4, UBE2O, BAG3, PTMA, TCP1, PDHB, RPL12, MYG1, RPL34, KIF5B, RNH1, EIF4E2, FH, SPATS2L, CCT2, CSNK1A1, COPE, RPL4, ACACA, RPL23, MAPRE1, COPS2, ZNF598, RPL10, USP7, CAPZB, LSM6, RPS13, HSP90AA1, TRMT6, DDX1, IRS4, HDLBP, CKAP4, ARHGDIA, PRPF6, MCM4, SEC13, ADD1, PRRC2B, CALU, CBS, SRRM2, RPS15, RPS21, ROCK2, FARSA, MATR3, U2AF2, PA2G4, RPL3, RPL30, MTDH, APRT, HNRNPUL1, DDX21, CHERP, EIF3B, PFAS, RPL36, SLK, VCL, REPIN1, AARS1, RAB3GAP2, NCKAP1, PPP1CB, TXN, ZFR, EIF5B, CANX, SRSF6, LARS1, NPM3, EPS15L1, PLS3, DDX54, IRF2BP2, CACYBP, RPS23, RPL13, SRSF9, ABT1, FMR1, FKBP3, RBX1, ALDH18A1, PDIA3, RPL13A, PRMT1, SRPK1, HSPA9, G6PD, MIS18A, USO1, CCNK, HSPD1, PHF5A, RPS15A, NIPBL, DSP, SRP14, RUVBL2, KCTD12, CCT3, GTF3C1, COPA, CPSF4, PRDX4, CALR, HNRNPAB, CLIC1, PSMC5, TRMT1L, PRPF19, ATP5F1B, ANP32B, RBBP4, LYAR, ADSS2, RPS27, PPAT, EFHD2, PKM, RBM17, THOC3, LETM1, COPB1, PSMA7, PLAA, MIB1, CDKN2AIP, RPS7, ZC3H11A, RPS3, PSMB7, NONO, KRR1, H1-10, MKI67, CFL1, SND1, SNRNP48, PSME3IP1, GRPEL1, NUFIP2, PSMD12, NOP58, PSMA4, SF3B1, MAGED2, DCTPP1, TKT, FDPS, CTSD, TOMM34, RPL11, ACAT1, RPF1, RSBN1, NAP1L4, DHX36, DIAPH1, EIF3M, WARS1, NME1, RPS20, WDR36, PFN1, PLEC, ZFC3H1, ENO1, CCT7, NOP2, GTF2I, MAP4, ZNF503, AIMP1, SART3, ANKHD1-EIF4EBP3, RTCB, DIS3L, NUCLEOLIN, MYH10, TNRC6B, DDX5, RPS12, RPL6, PYCR2, PRRC2A, LUC7L2, HECTD1, RPS5, SLIRP, TLN1, PSMD3, CAD, YTHDC2, UBA2, RTRAF, IGF2BP1, VPS35, SRSF1, XRCC6, DDX23, STAU2, PHF3, COPS7A
Column: pgen.1009813.s023.xlsx-Sheet1-Gene_names
Caption: and found the RNA-dependent interaction to be unaffected by SMG1i treatment (S8 Fig and **S15 Table**)  GIGYF2 immunoprecipitation and mass spectrometry with SMG1i treatment.Same as S14 Table, for SMG1i treated HEK293T cells. No p-values were computed for this single-replicate experiment.(XLSX)  Click here for additional data file

Genes (24): LDLR, RFK, PES1, ESS2, SLU7, ETF1, RBM8A, RBM25, SGF29, EIF4A3, EIF4E2, ISY1, RPLP0, SNRPF, ZNF830, GIGYF2, AP2S1, ISY1-RAB43, XAB2, RACK1, AQR, ZNF407, DDX54, UPF2
Column: pgen.1009813.s011.tsv--gene
Caption: NMD machinery, including UPF1, UPF2, SMG1, SMG5, SMG6, SMG7 and SMG9. The AQP4 screen (**S3A Fig**)  Validation of select screen hits by lentiviral infection and flow cytometry.Up to 2 guides per gene were used, in up to 3 replicates. Each dated column represents the average log2 tagBFP fluorescence for cells infected with that guide, normalized to the average of 2 nontargeting guides (NT). Blank cells mean that no infection for that guide was performed on that day. For each gene, the average of all days and guides is computed, as well as the t-test p value compared to the nontargeting guides, the rank of that gene by p-value, the Benjamini-Hochberg corrected p-value, and the -log of that value, which was used for plotting S2B Fig.(TSV)  Click here for additional data file

Genes (683): SMC3, EDF1, IFT81, HSP90AB1, EIF3D, KHDRBS1, RBX1, USP10, SMC6, EIF3G, TCERG1, ANKRD17, DDX23, PKM, LARP1, RAD50, FARSA, ZNF598, TNRC6B, ELP1, SMC2, EIF3M, SEC61A1, UTP18, RPS15A, REPIN1, STRBP, CCT4, DNAJC13, RPL31, EXOSC9, SRSF1, EIF4A2, DIS3, GATAD2A, NOP53, TNRC6A, RPL26, ASCC3, PRKDC, DIMT1, PC, ZNF771, CNOT1, MDN1, RPL9, RPL11, PSMA1, MARK2, RAD21, RPL34, HNRNPUL1, RFC5, CSNK1E, RPL23, FBXW8, KNOP1, CCNB2, RPL35, STAU1, SNRNP200, POLR2B, CDC42BPA, LARS1, RPL5, HNRNPF, YWHAG, LUC7L2, NOP58, CHD4, DRG1, EEF1D, USP7, SRSF9, RPA2, SRPK2, HSPA8, NPM1, SRSF3, FXR1, PHGDH, PRPF8, AIFM1, SSRP1, MRTO4, FNBP4, FAHD1, RFC1, PDCD7, YWHAQ, EEF2, CASC3, ALDH18A1, ATXN2L, UBAP2, HNRNPH1, DDX52, DDX5, RPL27A, EIF4E, RPLP2, HSPD1, GTF3C3, EIF5, EEF1G, ASCC1, RPS13, RPS16, MIOS, PWP2, RPP30, THOC3, PPIL4, IGF2BP2, CASP14, KRI1, DHX9, EIF3J, ACTB, CCNT1, PYCR2, SMG1, ELOA, NONO, RPL32, RPL37A, EIF4G1, DNAJA1, HELZ, ZC3H18, SF3A1, PCBP1, GTF3C1, DCTN1, ELP3, LRPPRC, CKAP4, RPS3A, LDHB, CSNK2A2, STIP1, EIF4G3, GPATCH4, COPB2, POLR1F, EXOSC10, TCP1, DDX21, PDS5A, CDK7, H1-10, UBAP2L, SART1, RPS17, RPL10, PRDX1, PINX1, CAPRIN1, RPS6, UPF1, PRRC2C, MCCC1, EIF4A3, SNRNP40, SUB1, DDB1, ABCF1, ETF1, SNU13, WDR36, MRPS27, RBMX, PRPF40A, PRKRA, SF3B1, POP1, POLR1B, PSMD2, DECR1, ILF3, DDX24, PDS5B, NCBP2, NUSAP1, SYNCRIP, DCD, TRIP4, H1-4, SF3B2, CUL7, SRP9, TARBP2, GNL2, EIF3E, YBX1, RPS2, DHX37, SNRPE, POLR1A, STRAP, MTDH, RPL7, PCCA, PDCD4, FAM120A, EIF6, TRMT1L, WDR24, SMARCA5, PYCR1, PUF60, PPIH, PPFIA1, NXF1, FARSB, ZC3HAV1, RPL7A, SEC61B, PHF3, PRPF6, KARS1, CSE1L, KRR1, AP2M1, RUVBL2, RBM17, SPATS2L, SRSF6, PNO1, TIMM50, MAP3K20, PPP2R1A, SF3B3, STAU2, PRPF3, HDLBP, EIF3A, EIF4E2, CDK1, CHERP, ZC3H11A, IGF2BP1, SPATS2, NPM3, LARP4B, NKRF, TOE1, TOP1, CDC5L, SCAPER, SRP72, TSLIG3A, RPS29, MYBBP1A, RPS15, CDK9, RFC2, ZCCHC3, RFC4, EWSR1, YWHAH, HNRNPK, NSUN2, YTHDF2, MTHFD1L, WDR6, IARS1, DNAAF10, DDX17, THOC7, RBBP6, TRIM28, DHX15, PRMT5, MTPAP, NIFK, EXOSC2, GTF2F1, TP53, ADAR, TRIP12, RPS28, WDR3, HNRNPM, DIS3L, GRWD1, PIP5K1A, PABPC4, RPS19, SF3B4, HSPA9, EXOSC7, CCT8, AIMP1, SNRPA, EIF3B, DYNC1I2, HADHB, H4C1, FOCAD, SRPK1, NME3, CLTC, HADHA, CCDC124, SERBP1, PPIB, BRIX1, RNPC3, ZNF622, ZKSCAN7, RPL18A, RPL13, DARS1, TDRD3, XRN1, DSP, KTN1, TPI1, DDX54, MRM3, DENR, PNN, DDX41, SRBD1, MRPS22, TPP2, HDGFL2, XRCC5, ILF2, THOC5, CD2BP2, ZC3H7A, NACA, SF3B5, SKIC3, CPSF1, HNRNPU, GTF2I, NUDT21, RPS25, SNRPD1, MARK3, ACLY, DHX57, HNRNPL, RBM25, PRMT1, IRS4, NOP2, CCT3, ZRANB2, LTV1, THOC6, IQGAP1, EXOSC6, SLTM, KIF2A, COPA, DDX1, UBTF, SMC1A, CHD3, SSB, PA2G4, DDX55, MKI67, RRP1B, SNRPD3, IFT74, ATXN2, RBM28, EIF2S2, SNRPA1, ABCE1, RPL27, ALDOA, POLR1G, EIF4A1, YWHAB, RPS7, SAFB, MAP7D3, RPL36, PCMT1, RSL1D1, LYAR, RARS1, POLR2C, ARHGEF2, CS, LIG3, NFX1, USP9X, HNRNPD, SFPQ, PHF5A, TSLIG3B, SRP68, HNRNPA2B1, EIF4B, AP3B1, HNRNPDL, TMPO, DKC1, NCBP1, PSMB4, CCDC8, MOV10, PRPF4, SSBP1, SRP14, CEP170, RPS27, DDX56, MYCBP2, RPL35A, BCAS2, SF3A3, ELAVL1, TBL3, AP1G1, RPS12, RFC3, WDR77, LIN28B, CCT5, PELO, TARBP1, U2AF2, GTF3C2, LARP4, RPS24, SLC25A5, UNK, EBNA1BP2, PYCR3, GTPBP4, IBTK, RPL19, WDR18, RPL21, CKMT1A, CHLSN, MAP7D1, MATR3, AGO1, SMC5, RPL30, MCCC2, PLRG1, PARP1, MTREX, BLM, LMNA, RPL14, SKIC2, FABP5, GIGYF2, BOP1, SBF1, RPL24, FUS, RPL15, LUC7L3, SRPRA, EFTUD2, DNAJC10, YWHAZ, TEX10, VARS1, DDX20, EIF3L, IGF2BP3, NUFIP2, PSMB5, NOP56, EIF4G2, PTBP1, PSMA3, TBL2, SRSF7, RPS3, VCAN, HNRNPA3, NOP16, RPS20, DHX29, DYNC1H1, PHF6, RPL22, ZFC3H1, RBM10, HSP90AA1, SART3, GEMIN2, RAN, SNRPD2, TOP3B, SRPRB, TOP2A, POLR1C, EIF3F, RPS11, TCOF1, G3BP1, EMD, LARP7, RPL10A, NEMF, DDX50, MYH9, RPL18, EIF5B, SRRM2, ENO1, MAP4K4, RPL38, RBBP4, USP39, AP1B1, EIF3I, RPL13A, SDAD1, RACK1, HNRNPR, LSG1, CKB, PRRC2A, JUP, PRPS2, GNL3, PELP1, RPS18, CCT6A, EDC4, RPL3, CKAP5, AGO2, NOLC1, EPRS1, NAT10, SUPT16H, PRPS1, RPL8, PRRC2B, URI1, RPL22L1, RPS14, PGAM5, PUSL1, BCKDK, ELP2, SNRPF, PTPN13, RUVBL1, NF1, BANF1, LAS1L, MYH10, SND1, RPS5, RPL29, MARCKS, FIP1L1, CHTOP, G3BP2, RSBN1L, SNRPC, RPSA, FMR1, HTATSF1, EXOSC8, RPS9, UPF3B, COIL, PSMB6, SMC4, DHX36, RSBN1, RBBP7, CALML5, PLOD1, CCT2, RPL4, RPS21, NME4, EIF3H, ACTL6A, POLR2E, MTHFD1, WDR48, FASN, RPA1, NMD3, MCM3, RBM14, PRPSAP2, ODF2, RBM15, DDX18, WDR59, DOCK7, LSM12, RTRAF, MRPL46, RBM27, SLIRP, C8orf33, ZFR, CSNK2B, SNRNP70, U2SURP, TCF25, YTHDC2, RPN1, CCT7, EIF2S1, SRRT, XRCC6, DDX47, PSMA4, RPL23A, PPIA, POLR1E, OBSL1, RPL12, ERC1, RPL28, DDX6, BCAP31, PSMA7, DDX27, KPNA2, YBX3, PRPF19, ACACA, MAGOHB, MDH2, ASCC2, ACAD11, RTCB, NVL, AVEN, YWHAE, HSPA5, PARK7, EIF3K, HSD17B4, FXR2, RBM39, SMU1, CRNKL1, HERC5, HNRNPAB, RPS8, RBM34, BYSL, CDK13, RPL6, HNRNPA1, PCCB, DHX30, MAGEB2, EXOSC1, RRBP1, TRMT6, BMS1, ARRB2, EXOSC4, PCNA, TSR1, ZNF768, SKIC8, GEMIN5, GTF3C4, NUCLEOLIN, TXN, ABCD3, RPS23, EXOSC3, SRP54, GEMIN4
Column: pgen.1009813.s022.xlsx-Sheet1-Gene_names
Caption: the immunoprecipitated samples, and we also detected the NMD factor UPF1 (Fig 6A and **S14 Table**)  GIGYF2 immunoprecipitation and mass spectrometry with RNase or spliceostatin A treatment.Immunoaffinity purification/mass spectrometry analyses of StrepII-GIGYF2 from untreated, RNase A and SSA treated HEK293T cells. Label free quantification (LFQ) intensities along with the average fold changes and statistical significance are reported. Searched with Andromeda and analyzed with Maxquant (1.6.7.0) and Perseus (1.6.7.0).(XLSX)  Click here for additional data file

Paper: PMC8555832
